Gene lists read by software from the paper's tables and supplementary files (Rummagene). Names were converted to human gene symbols, whatever the organism studied; row order is not kept.

Genes (5): CD14, CD36, CD38, CD5, ITGB3
Column: 12885_2023_11784_MOESM1_ESM.docx-3-FITC
Caption: From January 20**1**  Additional file 1: Supplementary Figure 1. Treatment schema for the C-HUANAN-AML 15 protocol. *Note: intermediate-risk patients with a sibling donor and high-risk patients were advised to undergo allo-HSCT; Children aged <1 year had all chemotherapy doses reduced by 25%. HSCT, hematopoietic stem cell transplantation. Supplementary Figure 2. EFS by MFC-MRD status after the first course of induction and before the start of consolidation. According to MFC-MRD levels, patients were stratified into three MFC-MRD-based groups (< 0.01%, 0.01%–0.1%, and ≥ 0.1%). (a) EFS by MFC-MRD status after the first course of induction. (b) EFS by MFC-MRD status before the start of consolidation. EFS, event-free survival; MFC, multiparametric flow cytometry; MRD, minimal residual disease. Supplementary Figure 3. Survival probability by morphological response after the first course of induction and before the start of consolidation. According to the morphological response, patients were stratified into two morphology-based groups (CR; non-CR). EFS (a), OS (b), and CIR (c) according to morphological response after the first induction course; EFS (d), OS (e), and CIR (f) according to morphological response before start of consolidation. EFS, event-free survival; OS, overall survival; CIR, cumulative incidence of relapse; MFC, multiparametric flow cytometry; MRD, minimal residual disease. Supplementary Figure 4. Survival probability by MFC-MRD status in a separate analysis of patients with ≥5% or <5% blasts, based on morphology after the first induction course. According to MFC-MRD levels, patients were stratified into two MFC-MRD-based groups (MRD < 0.1%; MRD ≥ 0.1%). EFS (a), OS (b), and CIR (c) according to MFC-MRD level in a separate analysis of patients with <5% blasts based on morphology after the first induction course (EFS: 38.5 ± 13.5% versus 45.0 ± 6.9%, P = 0.603; OS: 50.5 ± 7.5% versus 75.2 ± 12.6%, P = 0.280; CIR: 34.7 ± 7.9% versus 29.3 ± 14.3%, P = 0.704). EFS (d), OS (e), and CIR (f) according to MFC-MRD level in a separate analysis of patients with ≥5% blasts based on morphology after the first induction course (EFS: 70.0 ± 4.4% versus 72.8 ± 2.7%, P = 0.744; OS: 75.8 ± 4.2% versus 80.1 ± 2.5%, P = 0.474; CIR: 25.5 ± 4.4% versus 20.6 ± 2.6%, P = 0.388). EFS, event-free survival; OS, overall survival; CIR, cumulative incidence of relapse; MFC, multiparametric flow cytometry; MRD, minimal residual disease. Supplementary Figure 5. Survival probability by MFC-MRD status before the start of consolidation in a separate analysis of patients with different common genetic abnormalities. According to MFC-MRD levels, patients were stratified into two MFC-MRD-based groups (MRD < 0.1%; MRD ≥ 0.1%). EFS according to MFC-MRD before starting consolidation in a separate analysis of patients with KMT2A-rearrangement (a), RUNX1-RUNX1T1 (b), FLT3-ITD mutation (c), and ASXL1 mutation (d). EFS, event-free survival; MFC, multiparametric flow cytometry; MR [...]

Paper: PMC10775489
